Paper: PMC9986671 (part 16 of 57)
Source: Rummagene, which extracts columns of genes from supplementary tables. Genes are given as human symbols even where the study used another organism, and not in the table's order.

Column: 41598_2023_30892_MOESM3_ESM.xlsx-GSE5281-Unnamed_928
Caption: infection (Fig. 1a and Supplementary 1). Pathway Analysis of upregulated genes showed AGE-RAGE and p5**3**  Supplementary Information 3
Genes (16): ACSL1 CNOT8 CRELD1 DNAJC21 FAR1 GGA1 ING1 LAMB1 NDRG1 NIFK PRP4K RPLP0 TMX2 WEE1 YIPF3 ZNF526

Column: 41598_2023_30892_MOESM3_ESM.xlsx-GSE5281-Unnamed_929
Caption: infection (Fig. 1a and Supplementary 1). Pathway Analysis of upregulated genes showed AGE-RAGE and p5**3**  Supplementary Information 3
Genes (15): ATP6V1H CCDC169-SOHLH2 CCNB1 CLCN6 EIF4G3 HNRNPUL2 HSPE1 IQCB1 MRPL38 OXSM PDE10A PSMB4 STX18 YIPF4 ZNF678

Column: 41598_2023_30892_MOESM3_ESM.xlsx-GSE5281-Unnamed_930
Caption: infection (Fig. 1a and Supplementary 1). Pathway Analysis of upregulated genes showed AGE-RAGE and p5**3**  Supplementary Information 3
Genes (16): ANAPC5 DERL1 EIF4G2 KLHL28 MIB2 MRPL39 ODAD3 RABL6 RIOK2 SCD SLC11A2 SPATA33 UNK XPNPEP1 ZC3H15 ZFP91

Column: 41598_2023_30892_MOESM3_ESM.xlsx-GSE5281-Unnamed_931
Caption: infection (Fig. 1a and Supplementary 1). Pathway Analysis of upregulated genes showed AGE-RAGE and p5**3**  Supplementary Information 3
Genes (15): ACSL3 DERL2 EIF4G1 FAM131A HSPA9 KCNAB2 KLHL21 MRPL36 OBI1 RPA2 SLC25A53 SSBP1 TIGD1 VCP XPNPEP3

Column: 41598_2023_30892_MOESM3_ESM.xlsx-GSE5281-Unnamed_932
Caption: infection (Fig. 1a and Supplementary 1). Pathway Analysis of upregulated genes showed AGE-RAGE and p5**3**  Supplementary Information 3
Genes (14): ACBD6 AFTPH DOLK GGA3 IBA57 MRPL37 MRPS18C PAXBP1 RPS6KB2 SFT2D3 SNRNP200 TAF8 TMED10 UBE2G2

Column: 41598_2023_30892_MOESM3_ESM.xlsx-GSE5281-Unnamed_933
Caption: infection (Fig. 1a and Supplementary 1). Pathway Analysis of upregulated genes showed AGE-RAGE and p5**3**  Supplementary Information 3
Genes (15): ABCE1 ASB6 ASPH CCDC148 CCDC90B CLK2 ECSIT EPB41L5 JMJD6 LRRC59 MALSU1 NEDD1 PSMB3 RNF13 TBCB

Column: 41598_2023_30892_MOESM3_ESM.xlsx-GSE5281-Unnamed_934
Caption: infection (Fig. 1a and Supplementary 1). Pathway Analysis of upregulated genes showed AGE-RAGE and p5**3**  Supplementary Information 3
Genes (14): ABRAXAS1 BFAR DOP1A DPY19L4 EXOSC7 MRPL35 MTERF2 PSMB1 PTBP1 RANGRF RNASEH2B RPL10 SEL1L ZNF512

Column: 41598_2023_30892_MOESM3_ESM.xlsx-GSE5281-Unnamed_935
Caption: infection (Fig. 1a and Supplementary 1). Pathway Analysis of upregulated genes showed AGE-RAGE and p5**3**  Supplementary Information 3
Genes (14): AFG3L2 ARL6 CHPT1 CLPTM1 DLG1 DPAGT1 MNT PIGV RTN4 SART1 SSX2IP TAF4B TIMM13 TIPARP

Column: 41598_2023_30892_MOESM3_ESM.xlsx-GSE5281-Unnamed_936
Caption: infection (Fig. 1a and Supplementary 1). Pathway Analysis of upregulated genes showed AGE-RAGE and p5**3**  Supplementary Information 3
Genes (14): CARHSP1 CYCS EBP FER FUCA2 HSPA14 IQCB1 LEO1 MRPL32 NAA16 PAK1 RNF34 THADA WBP1L

Column: 41598_2023_30892_MOESM3_ESM.xlsx-GSE5281-Unnamed_937
Caption: infection (Fig. 1a and Supplementary 1). Pathway Analysis of upregulated genes showed AGE-RAGE and p5**3**  Supplementary Information 3
Genes (14): CCNB1 EXOSC4 GLS2 MED17 MRPL42 PDCD6IP PDE12 RBM28 RGS5 RNF139 SRSF10 STK35 STMN3 TMEM116

Column: 41598_2023_30892_MOESM3_ESM.xlsx-GSE5281-Unnamed_938
Caption: infection (Fig. 1a and Supplementary 1). Pathway Analysis of upregulated genes showed AGE-RAGE and p5**3**  Supplementary Information 3
Genes (14): ARB2A ENO1 FUT8 MCUR1 NIPBL PCMTD2 PMS1 PPME1 RBBP4 RPL14 SCYL3 VDAC3 ZFP91 ZNF668

Column: 41598_2023_30892_MOESM3_ESM.xlsx-GSE5281-Unnamed_939
Caption: infection (Fig. 1a and Supplementary 1). Pathway Analysis of upregulated genes showed AGE-RAGE and p5**3**  Supplementary Information 3
Genes (14): CAMTA1 CHAF1B DOCK4 EXOSC9 FNBP1L MRPL40 NKTR PRR7 PTBP3 SF3B1 SLC38A9 SNIP1 TTLL11 ZNF503

Column: 41598_2023_30892_MOESM3_ESM.xlsx-GSE5281-Unnamed_940
Caption: infection (Fig. 1a and Supplementary 1). Pathway Analysis of upregulated genes showed AGE-RAGE and p5**3**  Supplementary Information 3
Genes (14): ATIC BANF1 CD55 DCAF5 DDX46 ELAVL1 FASTK NDUFV3 RBBP6 RNF130 SNRPA1 TRMT10C VDAC1 ZBTB17

Column: 41598_2023_30892_MOESM3_ESM.xlsx-GSE5281-Unnamed_941
Caption: infection (Fig. 1a and Supplementary 1). Pathway Analysis of upregulated genes showed AGE-RAGE and p5**3**  Supplementary Information 3
Genes (14): CCT4 DDX42 DR1 DRC8 EZR FDPS MDH1 MED10 POLB RBBP7 RPL19 SLC30A6 TPGS1 ZNF512

Column: 41598_2023_30892_MOESM3_ESM.xlsx-GSE5281-Unnamed_942
Caption: infection (Fig. 1a and Supplementary 1). Pathway Analysis of upregulated genes showed AGE-RAGE and p5**3**  Supplementary Information 3
Genes (14): CBLL1 DCAF6 EIF4E2 KLHL25 MIB2 MTR NELFCD SLC30A9 SRD5A1 TCP11L1 TMEM101 USP9X WWOX ZNF500

Column: 41598_2023_30892_MOESM3_ESM.xlsx-GSE5281-Unnamed_943
Caption: infection (Fig. 1a and Supplementary 1). Pathway Analysis of upregulated genes showed AGE-RAGE and p5**3**  Supplementary Information 3
Genes (14): B3GALT6 DDX41 DIP2A KLHL24 MESD PFN2 RPA2 SENP7 SFT2D2 STAT1 TCAIM TSPO WASF2 ZGPAT

Column: 41598_2023_30892_MOESM3_ESM.xlsx-GSE5281-Unnamed_944
Caption: infection (Fig. 1a and Supplementary 1). Pathway Analysis of upregulated genes showed AGE-RAGE and p5**3**  Supplementary Information 3
Genes (14): DIP2B ENOPH1 LLGL2 LRRC47 MARF1 MDH2 MEA1 PHF14 PLCL1 PLEKHA3 SOS1 TMEM107 TTC9C WBP11

Column: 41598_2023_30892_MOESM3_ESM.xlsx-GSE5281-Unnamed_945
Caption: infection (Fig. 1a and Supplementary 1). Pathway Analysis of upregulated genes showed AGE-RAGE and p5**3**  Supplementary Information 3
Genes (14): AP2B1 CYCS DNPH1 HIBCH JUNB MRPL49 RNF26 SMARCD2 SMIM3 SRP68 STAT3 SUPT7L ZC3HC1 ZNF485

Column: 41598_2023_30892_MOESM3_ESM.xlsx-GSE5281-Unnamed_946
Caption: infection (Fig. 1a and Supplementary 1). Pathway Analysis of upregulated genes showed AGE-RAGE and p5**3**  Supplementary Information 3
Genes (14): AFF4 H1-2 IER2 MRPL47 NEDD1 NLN PNRC2 RBM27 RMI2 RNF34 SAMD4A STK25 TMX3 VCF1

Column: 41598_2023_30892_MOESM3_ESM.xlsx-GSE5281-Unnamed_947
Caption: infection (Fig. 1a and Supplementary 1). Pathway Analysis of upregulated genes showed AGE-RAGE and p5**3**  Supplementary Information 3
Genes (11): CMSS1 GPHN GSK3B HNRNPUL1 IER3 METRN MRPL48 POLG SGPL1 TM9SF2 TMEM11

Column: 41598_2023_30892_MOESM3_ESM.xlsx-GSE5281-Unnamed_948
Caption: infection (Fig. 1a and Supplementary 1). Pathway Analysis of upregulated genes showed AGE-RAGE and p5**3**  Supplementary Information 3
Genes (13): AAK1 DDX49 GATAD2B HNRNPUL2 JAGN1 MAP4 MORN1 MRPL45 RHEBL1 SEC61A1 SPHK1 UNC13A YIPF6

Column: 41598_2023_30892_MOESM3_ESM.xlsx-GSE5281-Unnamed_949
Caption: infection (Fig. 1a and Supplementary 1). Pathway Analysis of upregulated genes showed AGE-RAGE and p5**3**  Supplementary Information 3
Genes (13): ANTKMT BYSL COP1 H3C2 MRPL46 SENP2 SLC39A11 TRMT61B TUBGCP6 UBE2Q1 WBP1L WSB2 YWHAB

Column: 41598_2023_30892_MOESM3_ESM.xlsx-GSE5281-Unnamed_950
Caption: infection (Fig. 1a and Supplementary 1). Pathway Analysis of upregulated genes showed AGE-RAGE and p5**3**  Supplementary Information 3
Genes (14): ABI1 BAZ1A BCL11A BCL7B GEMIN6 LUC7L3 MDM4 METAP2 PPME1 PRKCSH RBBP4 SIRT2 SOX12 SPSB2

Column: 41598_2023_30892_MOESM3_ESM.xlsx-GSE5281-Unnamed_951
Caption: infection (Fig. 1a and Supplementary 1). Pathway Analysis of upregulated genes showed AGE-RAGE and p5**3**  Supplementary Information 3
Genes (13): BAZ1B BET1 CHD6 CNPPD1 GEMIN7 KHSRP LAMTOR4 LRRC41 LUC7L2 PUF60 SS18L1 TTLL5 TUBGCP3

Column: 41598_2023_30892_MOESM3_ESM.xlsx-GSE5281-Unnamed_952
Caption: infection (Fig. 1a and Supplementary 1). Pathway Analysis of upregulated genes showed AGE-RAGE and p5**3**  Supplementary Information 3
Genes (14): DDB2 DYNC1LI1 FAM174A GLTP HMGB3 MRPL44 MZF1 POLDIP3 RBBP6 SERBP1 SIAH2 TUBGCP4 UTP15 ZNF571

Column: 41598_2023_30892_MOESM3_ESM.xlsx-GSE5281-Unnamed_953
Caption: infection (Fig. 1a and Supplementary 1). Pathway Analysis of upregulated genes showed AGE-RAGE and p5**3**  Supplementary Information 3
Genes (13): ARL6IP1 CDC20B ECPAS GNG12 LYRM7 MTR MZT2B RBM14 RNF19B SNIP1 SNRPB2 U2AF1L4 ZNF655

Column: 41598_2023_30892_MOESM3_ESM.xlsx-GSE5281-Unnamed_954
Caption: infection (Fig. 1a and Supplementary 1). Pathway Analysis of upregulated genes showed AGE-RAGE and p5**3**  Supplementary Information 3
Genes (13): CCDC88A CDC42SE1 GDE1 GEMIN8 GMDS HMGB1 MRPL52 NCBP1 POMT2 SLC30A9 SLC7A5 SRRD WASF2

Column: 41598_2023_30892_MOESM3_ESM.xlsx-GSE5281-Unnamed_955
Caption: infection (Fig. 1a and Supplementary 1). Pathway Analysis of upregulated genes showed AGE-RAGE and p5**3**  Supplementary Information 3
Genes (13): CLASP2 DDX41 GOLGA2 MZT2A NCBP2 NEDD4L ODAD3 SLC25A3 SLC30A5 SLC7A6 STAG1 UGGT1 YEATS4

Column: 41598_2023_30892_MOESM3_ESM.xlsx-GSE5281-Unnamed_956
Caption: infection (Fig. 1a and Supplementary 1). Pathway Analysis of upregulated genes showed AGE-RAGE and p5**3**  Supplementary Information 3
Genes (13): BUD31 CCNT1 CDAN1 GOLGA5 GPHN KLHL18 MRPL53 NXT1 PPP3R1 PTCD2 SMARCE1 SSU72 ZNF473

Column: 41598_2023_30892_MOESM3_ESM.xlsx-GSE5281-Unnamed_957
Caption: infection (Fig. 1a and Supplementary 1). Pathway Analysis of upregulated genes showed AGE-RAGE and p5**3**  Supplementary Information 3
Genes (14): ABHD10 ATP5F1A CHST12 COX4I1 HABP4 LMTK2 MBLAC1 PSMD12 RBM18 RNF26 STAG2 UBE2D2 WTAP YWHAQ

Column: 41598_2023_30892_MOESM3_ESM.xlsx-GSE5281-Unnamed_958
Caption: infection (Fig. 1a and Supplementary 1). Pathway Analysis of upregulated genes showed AGE-RAGE and p5**3**  Supplementary Information 3
Genes (14): CHST14 EFCAB14 GKAP1 GLRX5 GLUL MRPL50 ODC1 PNISR PNRC2 SLC30A1 TIMM17A TMED10 UBE2D3 ZFC3H1

Column: 41598_2023_30892_MOESM3_ESM.xlsx-GSE5281-Unnamed_959
Caption: infection (Fig. 1a and Supplementary 1). Pathway Analysis of upregulated genes showed AGE-RAGE and p5**3**  Supplementary Information 3
Genes (14): CCDC88C CUL4A DDX56 HDDC3 HSPE1 MRPL51 NXT2 PLCG1 PPTC7 PSMD11 RPGRIP1L SOX4 TIMM17B ZSWIM7

Column: 41598_2023_30892_MOESM3_ESM.xlsx-GSE5281-Unnamed_960
Caption: infection (Fig. 1a and Supplementary 1). Pathway Analysis of upregulated genes showed AGE-RAGE and p5**3**  Supplementary Information 3
Genes (13): AGFG2 AIP ATRAID CORO7 DDX51 P4HTM PDE7A PSMA2 PSMD14 RBM14 RREB1 WBP11 ZNF207

Column: 41598_2023_30892_MOESM3_ESM.xlsx-GSE5281-Unnamed_961
Caption: infection (Fig. 1a and Supplementary 1). Pathway Analysis of upregulated genes showed AGE-RAGE and p5**3**  Supplementary Information 3
Genes (14): ANP32B ARL6IP6 ATF2 CENPU GLRX2 GTF2F1 MRPL1 NCBP2 PFKM PIGK PSMD13 RUNDC3A SLC19A1 ZNF200

Column: 41598_2023_30892_MOESM3_ESM.xlsx-GSE5281-Unnamed_962
Caption: infection (Fig. 1a and Supplementary 1). Pathway Analysis of upregulated genes showed AGE-RAGE and p5**3**  Supplementary Information 3
Genes (14): ATAD3A CDK17 FUNDC1 GLRX5 GPATCH11 ITM2B MCCC2 PIGL POP7 SH3GLB1 TOR1AIP2 TRAPPC10 TRMT61B UTP18

Column: 41598_2023_30892_MOESM3_ESM.xlsx-GSE5281-Unnamed_963
Caption: infection (Fig. 1a and Supplementary 1). Pathway Analysis of upregulated genes showed AGE-RAGE and p5**3**  Supplementary Information 3
Genes (12): CDS2 CENPF CTNNBL1 DDX50 DDX56 HNRNPUL1 JUND MCCC1 METAP2 RPF2 SLC38A1 SLC4A1AP

Column: 41598_2023_30892_MOESM3_ESM.xlsx-GSE5281-Unnamed_964
Caption: infection (Fig. 1a and Supplementary 1). Pathway Analysis of upregulated genes showed AGE-RAGE and p5**3**  Supplementary Information 3
Genes (14): ARL6IP1 BCKDHB DIS3L2 ETNK1 FZD5 INVS POP4 RALGAPB RECQL TMX2 TOR1AIP1 VAMP2 VGF VPS33A

Column: 41598_2023_30892_MOESM3_ESM.xlsx-GSE5281-Unnamed_965
Caption: infection (Fig. 1a and Supplementary 1). Pathway Analysis of upregulated genes showed AGE-RAGE and p5**3**  Supplementary Information 3
Genes (14): ACSL3 ATP5F1C GDE1 GORASP2 LYPLAL1 PEX2 RPF1 SIVA1 STIM2 TRAM1 TSR1 UBE2V2 VPS33B VPS37C

Column: 41598_2023_30892_MOESM3_ESM.xlsx-GSE5281-Unnamed_966
Caption: infection (Fig. 1a and Supplementary 1). Pathway Analysis of upregulated genes showed AGE-RAGE and p5**3**  Supplementary Information 3
Genes (13): CENPN CLIC4 DDOST GEMIN6 MTURN PEX1 PEX3 PWP1 RDX SYNGAP1 UBALD1 ZNF230 ZNF559

Column: 41598_2023_30892_MOESM3_ESM.xlsx-GSE5281-Unnamed_967
Caption: infection (Fig. 1a and Supplementary 1). Pathway Analysis of upregulated genes showed AGE-RAGE and p5**3**  Supplementary Information 3
Genes (12): DDX50 EBAG9 ERP29 GOLGA4 JMJD6 MTHFR MZF1 NDUFS6 OST4 RBM14-RBM4 SH3KBP1 SLC25A16

Column: 41598_2023_30892_MOESM3_ESM.xlsx-GSE5281-Unnamed_968
Caption: infection (Fig. 1a and Supplementary 1). Pathway Analysis of upregulated genes showed AGE-RAGE and p5**3**  Supplementary Information 3
Genes (14): ARL6IP6 FAF1 GEMIN8 HAX1 MAD2L1BP MAPKAPK5 MMUT MTERF1 RRAGC STAU2 TBC1D5 VTA1 ZNF451 ZNF554

Column: 41598_2023_30892_MOESM3_ESM.xlsx-GSE5281-Unnamed_969
Caption: infection (Fig. 1a and Supplementary 1). Pathway Analysis of upregulated genes showed AGE-RAGE and p5**3**  Supplementary Information 3
Genes (14): ABT1 CRCP KLHL28 NUP50 ODAD3 PIK3CA PJA2 PKNOX1 RRAGB SRRT TARS1 TSLIG1 UPF3A ZNF678

Column: 41598_2023_30892_MOESM3_ESM.xlsx-GSE5281-Unnamed_970
Caption: infection (Fig. 1a and Supplementary 1). Pathway Analysis of upregulated genes showed AGE-RAGE and p5**3**  Supplementary Information 3
Genes (13): ABHD5 BRAF CCNA2 CFAP57 EPM2AIP1 GTSE1 HTT LRRC59 MCCC2 NFXL1 PIK3C3 PLOD3 TTLL11

Column: 41598_2023_30892_MOESM3_ESM.xlsx-GSE5281-Unnamed_971
Caption: infection (Fig. 1a and Supplementary 1). Pathway Analysis of upregulated genes showed AGE-RAGE and p5**3**  Supplementary Information 3
Genes (11): ACSL3 EIF5A2 GPN3 KLHL18 KLHL20 MIEF1 NUDT19 NUP54 PPP1R12B TSTD2 ZMYM2

Column: 41598_2023_30892_MOESM3_ESM.xlsx-GSE5281-Unnamed_972
Caption: infection (Fig. 1a and Supplementary 1). Pathway Analysis of upregulated genes showed AGE-RAGE and p5**3**  Supplementary Information 3
Genes (13): AUH CISH JMJD6 NDUFS1 NLK OVCA2 PEF1 PSMD10 RABL3 REL SEC22B SFPQ TIMM10B

Column: 41598_2023_30892_MOESM3_ESM.xlsx-GSE5281-Unnamed_973
Caption: infection (Fig. 1a and Supplementary 1). Pathway Analysis of upregulated genes showed AGE-RAGE and p5**3**  Supplementary Information 3
Genes (13): ATF7 BAG4 CDC42SE2 DGUOK GSK3B MAZ MTRF1L NAA38 RCN2 TBR1 TSC22D2 UNG VCP

Column: 41598_2023_30892_MOESM3_ESM.xlsx-GSE5281-Unnamed_974
Caption: infection (Fig. 1a and Supplementary 1). Pathway Analysis of upregulated genes showed AGE-RAGE and p5**3**  Supplementary Information 3
Genes (14): AFG3L2 ARL1 BAG1 CDCA5 CLTC CNPY3 DCTN5 H3C2 PSMB6 RBM23 RBM28 RBM8A SLC25A4 TFEB

Column: 41598_2023_30892_MOESM3_ESM.xlsx-GSE5281-Unnamed_975
Caption: infection (Fig. 1a and Supplementary 1). Pathway Analysis of upregulated genes showed AGE-RAGE and p5**3**  Supplementary Information 3
Genes (13): ADK ARL2 CDC25A DCTN5 DDX49 MVK PSAP PSMB7 RHOG RRAGA SLC25A14 TRMT1L YTHDC1

Column: 41598_2023_30892_MOESM3_ESM.xlsx-GSE5281-Unnamed_976
Caption: infection (Fig. 1a and Supplementary 1). Pathway Analysis of upregulated genes showed AGE-RAGE and p5**3**  Supplementary Information 3
Genes (12): CARHSP1 DDX20 DDX46 GTF3C2 ING1 PSMB4 RBM48 RHOA SLC27A2 SS18L2 UBFD1 YTHDC2

Column: 41598_2023_30892_MOESM3_ESM.xlsx-GSE5281-Unnamed_977
Caption: infection (Fig. 1a and Supplementary 1). Pathway Analysis of upregulated genes showed AGE-RAGE and p5**3**  Supplementary Information 3
Genes (14): CCDC186 CDKL1 CIAO1 CSTF2T GTF3C3 IL17RA PDE12 RAB39A RECQL5 SAFB2 THADA TOR1AIP2 TRIM8 YWHAB

Column: 41598_2023_30892_MOESM3_ESM.xlsx-GSE5281-Unnamed_978
Caption: infection (Fig. 1a and Supplementary 1). Pathway Analysis of upregulated genes showed AGE-RAGE and p5**3**  Supplementary Information 3
Genes (13): FOXO3 GLI4 GUF1 KHDRBS1 KIAA0319 KLHL12 MVK PACS2 PARL PRKCSH PSMB5 ZBTB47 ZWINT

Column: 41598_2023_30892_MOESM3_ESM.xlsx-GSE5281-Unnamed_979
Caption: infection (Fig. 1a and Supplementary 1). Pathway Analysis of upregulated genes showed AGE-RAGE and p5**3**  Supplementary Information 3
Genes (14): ALDOA BCL2L13 CCDC88A CLN3 DDX24 DDX42 EPB41L2 GGA3 ING5 NDUFB5 PSEN1 TXNDC9 VDAC2 WDTC1

Column: 41598_2023_30892_MOESM3_ESM.xlsx-GSE5281-Unnamed_980
Caption: infection (Fig. 1a and Supplementary 1). Pathway Analysis of upregulated genes showed AGE-RAGE and p5**3**  Supplementary Information 3
Genes (13): ANKRD26 ATG101 ATG7 CBLL1 CREM DCTN4 MAK16 MTR PSMB1 RHOQ RPF2 STAG1 TAF1D

Column: 41598_2023_30892_MOESM3_ESM.xlsx-GSE5281-Unnamed_981
Caption: infection (Fig. 1a and Supplementary 1). Pathway Analysis of upregulated genes showed AGE-RAGE and p5**3**  Supplementary Information 3
Genes (14): ANKRD24 ATG5 BMS1 CLPTM1 CXXC1 DCTN3 DGUOK ENSA GMPS MACF1 MEA1 NCEH1 TOR1AIP1 ZNF668

Column: 41598_2023_30892_MOESM3_ESM.xlsx-GSE5281-Unnamed_982
Caption: infection (Fig. 1a and Supplementary 1). Pathway Analysis of upregulated genes showed AGE-RAGE and p5**3**  Supplementary Information 3
Genes (13): ABITRAM ANKMY2 H3C2 KATNB1 LEO1 LSM1 MDN1 NAA25 NDUFV3 RRBP1 SPIN1 STAG2 TIPARP

Column: 41598_2023_30892_MOESM3_ESM.xlsx-GSE5281-Unnamed_983
Caption: infection (Fig. 1a and Supplementary 1). Pathway Analysis of upregulated genes showed AGE-RAGE and p5**3**  Supplementary Information 3
Genes (13): BTBD7 CFAP20 CNOT12 CUX1 GOLGB1 HMGCR HSP90B1 LRRFIP2 MIEN1 NDUFV1 RABGAP1L TIA1 ZNF226

Column: 41598_2023_30892_MOESM3_ESM.xlsx-GSE5281-Unnamed_984
Caption: infection (Fig. 1a and Supplementary 1). Pathway Analysis of upregulated genes showed AGE-RAGE and p5**3**  Supplementary Information 3
Genes (13): AP3S1 CREBRF FDPS GOT2 LSM4 MAGOHB MAT2B MDH1B MED30 NCBP1 NCDN SHOC2 SS18L1

Column: 41598_2023_30892_MOESM3_ESM.xlsx-GSE5281-Unnamed_985
Caption: infection (Fig. 1a and Supplementary 1). Pathway Analysis of upregulated genes showed AGE-RAGE and p5**3**  Supplementary Information 3
Genes (14): CNOT4 CORO7 HNRNPDL KLHL28 LRRC8A MAP4K5 MEIG1 NCBP2 RAB40B RABAC1 TIGD1 U2SURP VANGL1 ZBTB10

Column: 41598_2023_30892_MOESM3_ESM.xlsx-GSE5281-Unnamed_986
Caption: infection (Fig. 1a and Supplementary 1). Pathway Analysis of upregulated genes showed AGE-RAGE and p5**3**  Supplementary Information 3
Genes (13): ABHD17B BUD31 FASTKD3 LSM7 MAP4K3 MED31 MIOS NFXL1 POGLUT2 SRSF10 TBL3 ZBTB11 ZNF622

Column: 41598_2023_30892_MOESM3_ESM.xlsx-GSE5281-Unnamed_987
Caption: infection (Fig. 1a and Supplementary 1). Pathway Analysis of upregulated genes showed AGE-RAGE and p5**3**  Supplementary Information 3
Genes (13): ACADSB DOLK EEF2 FAF1 G3BP1 GLRX5 GON4L NUP43 PET100 RANBP3 SEC23B TAF8 TESC

Column: 41598_2023_30892_MOESM3_ESM.xlsx-GSE5281-Unnamed_988
Caption: infection (Fig. 1a and Supplementary 1). Pathway Analysis of upregulated genes showed AGE-RAGE and p5**3**  Supplementary Information 3
Genes (14): AAMP ACHE CFAP20 CNOT1 DDX56 EIF4EBP1 GDI2 RYK TCF12 TIMM10B TSLIG3A UBAC2 USP9X ZC3HC1

Column: 41598_2023_30892_MOESM3_ESM.xlsx-GSE5281-Unnamed_989
Caption: infection (Fig. 1a and Supplementary 1). Pathway Analysis of upregulated genes showed AGE-RAGE and p5**3**  Supplementary Information 3
Genes (13): G3BP2 IFT38 MAFG MTMR14 MTSS2 NICN1 OLA1 PEX1 RBM39 TAF4B TET1 TFCP2 TMEM59

Column: 41598_2023_30892_MOESM3_ESM.xlsx-GSE5281-Unnamed_990
Caption: infection (Fig. 1a and Supplementary 1). Pathway Analysis of upregulated genes showed AGE-RAGE and p5**3**  Supplementary Information 3
Genes (14): ARHGAP1 CYCS MASTL NDUFA1 PGK1 PSMC5 RAN RANBP9 SERINC1 SOD1 STAG1 TMEM177 TSLIG1 UBLCP1

Column: 41598_2023_30892_MOESM3_ESM.xlsx-GSE5281-Unnamed_991
Caption: infection (Fig. 1a and Supplementary 1). Pathway Analysis of upregulated genes showed AGE-RAGE and p5**3**  Supplementary Information 3
Genes (13): AFTPH ANKRD9 CTNNB1 DDX50 EIF4EBP2 GGCX LYSMD1 NAA40 OSBPL11 PNKD PSMC6 RPL32 STAG2

Column: 41598_2023_30892_MOESM3_ESM.xlsx-GSE5281-Unnamed_992
Caption: infection (Fig. 1a and Supplementary 1). Pathway Analysis of upregulated genes showed AGE-RAGE and p5**3**  Supplementary Information 3
Genes (14): ABHD17B ARID4B BRK1 DDX49 EPM2AIP1 H4C8 MDM2 MMUT NAE1 PANX1 PLCB3 PSMC3 RPL31 SLC25A38

Column: 41598_2023_30892_MOESM3_ESM.xlsx-GSE5281-Unnamed_993
Caption: infection (Fig. 1a and Supplementary 1). Pathway Analysis of upregulated genes showed AGE-RAGE and p5**3**  Supplementary Information 3
Genes (13): BRMS1L ENO1 ITPKA MDM4 MED10 NNT PAGR1 PDIA3 PRKCSH SERBP1 SMYD3 TRMT11 ZNF616

Column: 41598_2023_30892_MOESM3_ESM.xlsx-GSE5281-Unnamed_994
Caption: infection (Fig. 1a and Supplementary 1). Pathway Analysis of upregulated genes showed AGE-RAGE and p5**3**  Supplementary Information 3
Genes (14): CFAP36 CLIC4 CTDP1 DCAF4 DDX42 GUK1 KCTD6 LYRM7 NDUFS7 PTBP1 SLC25A32 TCP11L2 TMEM18 ZNF420

Column: 41598_2023_30892_MOESM3_ESM.xlsx-GSE5281-Unnamed_995
Caption: infection (Fig. 1a and Supplementary 1). Pathway Analysis of upregulated genes showed AGE-RAGE and p5**3**  Supplementary Information 3
Genes (14): AHNAK ENOPH1 FASTKD2 NFE2L2 ODF2 PEX3 PPP6C RPL7 RSPRY1 SRRD TAF8 TBL1XR1 TRIAP1 VIPAS39

Column: 41598_2023_30892_MOESM3_ESM.xlsx-GSE5281-Unnamed_996
Caption: infection (Fig. 1a and Supplementary 1). Pathway Analysis of upregulated genes showed AGE-RAGE and p5**3**  Supplementary Information 3
Genes (14): DTX4 FAF1 FUS GOPC GPS1 HMGB1 PCMTD1 PEX6 PRMT5 RBM42 SART1 SLC25A3 STMN1 ZNF611

Column: 41598_2023_30892_MOESM3_ESM.xlsx-GSE5281-Unnamed_997
Caption: infection (Fig. 1a and Supplementary 1). Pathway Analysis of upregulated genes showed AGE-RAGE and p5**3**  Supplementary Information 3
Genes (13): ASB7 GDI2 HPS5 HSP90AB1 JUNB NDUFS3 PRMT1 SIN3B SMAP1 SPHK2 TIMM13 UBE2Q1 ZFP36L2

Column: 41598_2023_30892_MOESM3_ESM.xlsx-GSE5281-Unnamed_998
Caption: infection (Fig. 1a and Supplementary 1). Pathway Analysis of upregulated genes showed AGE-RAGE and p5**3**  Supplementary Information 3
Genes (14): CCNT2 CFAP57 COX4I1 EARS2 FAF2 MOB4 OPA1 PTPN2 QRICH1 SLC39A13 STRBP TM9SF3 TMEM123 YWHAQ

Column: 41598_2023_30892_MOESM3_ESM.xlsx-GSE5281-Unnamed_999
Caption: infection (Fig. 1a and Supplementary 1). Pathway Analysis of upregulated genes showed AGE-RAGE and p5**3**  Supplementary Information 3
Genes (12): ANKRD54 ARHGAP21 BAZ1B CSE1L EFCAB14 MECR NUP54 R3HDM1 RPUSD4 SPG21 TSLIG1 UQCRFS1

Column: 41598_2023_30892_MOESM3_ESM.xlsx-GSE5281-Unnamed_1000
Caption: infection (Fig. 1a and Supplementary 1). Pathway Analysis of upregulated genes showed AGE-RAGE and p5**3**  Supplementary Information 3
Genes (14): ACOT7 BRD9 EPM2AIP1 JOSD1 MINDY3 MRPL4 NDUFS1 POC5 TAF1 TMEM41B VCPKMT YY1 ZNF417 ZNF526

Column: 41598_2023_30892_MOESM3_ESM.xlsx-GSE5281-Unnamed_1001
Caption: infection (Fig. 1a and Supplementary 1). Pathway Analysis of upregulated genes showed AGE-RAGE and p5**3**  Supplementary Information 3
Genes (14): ANKRD50 BBS12 CCNH DCTN5 DDB1 DLAT GATD1 MAN2A2 NGRN NHLRC3 NUP37 OSBPL1A STK11 UTP15

Column: 41598_2023_30892_MOESM3_ESM.xlsx-GSE5281-Unnamed_1002
Caption: infection (Fig. 1a and Supplementary 1). Pathway Analysis of upregulated genes showed AGE-RAGE and p5**3**  Supplementary Information 3
Genes (14): CASKIN2 ITGB1 MED23 METTL15 MRPL3 PRMT6 RBM14 RBM48 RPL22 RPUSD3 RTCA ZNF101 ZNF174 ZNF207

Column: 41598_2023_30892_MOESM3_ESM.xlsx-GSE5281-Unnamed_1003
Caption: infection (Fig. 1a and Supplementary 1). Pathway Analysis of upregulated genes showed AGE-RAGE and p5**3**  Supplementary Information 3
Genes (14): DDX27 DNAJC21 ERGIC2 FAM20B KPNA6 MAML1 MRPL1 NCBP1 PDCD6IP PRMT5 RMND1 SOX12 ULK4 ZNF584

Column: 41598_2023_30892_MOESM3_ESM.xlsx-GSE5281-Unnamed_1004
Caption: infection (Fig. 1a and Supplementary 1). Pathway Analysis of upregulated genes showed AGE-RAGE and p5**3**  Supplementary Information 3
Genes (13): CLPP DDX24 ENO1 EP400 NCBP2 PMPCB PPP1R13L PRMT7 TASOR2 TOMM40 WWOX ZDHHC6 ZNF473

Column: 41598_2023_30892_MOESM3_ESM.xlsx-GSE5281-Unnamed_1005
Caption: infection (Fig. 1a and Supplementary 1). Pathway Analysis of upregulated genes showed AGE-RAGE and p5**3**  Supplementary Information 3
Genes (14): AGK DCAF4 GCC2 HMG20A NAA20 PRMT2 RBM18 SAMD8 SLC20A1 TASOR UBA52 ZC3H15 ZFP91 ZNF689

Column: 41598_2023_30892_MOESM3_ESM.xlsx-GSE5281-Unnamed_1006
Caption: infection (Fig. 1a and Supplementary 1). Pathway Analysis of upregulated genes showed AGE-RAGE and p5**3**  Supplementary Information 3
Genes (14): CDC73 CYB5D2 DCAF7 DYNLT3 GOSR2 LIN37 MEAK7 NOLC1 PATL1 PMPCA PPP1R12A RPUSD4 SMAD4 TCAIM

Column: 41598_2023_30892_MOESM3_ESM.xlsx-GSE5281-Unnamed_1007
Caption: infection (Fig. 1a and Supplementary 1). Pathway Analysis of upregulated genes showed AGE-RAGE and p5**3**  Supplementary Information 3
Genes (14): ARNT CCAR2 CREB3L2 DDX51 EXO5 METTL22 OPN3 PNKP PRDX3 SHOC2 TSR3 WAC WWP2 ZNF688

Column: 41598_2023_30892_MOESM3_ESM.xlsx-GSE5281-Unnamed_1008
Caption: infection (Fig. 1a and Supplementary 1). Pathway Analysis of upregulated genes showed AGE-RAGE and p5**3**  Supplementary Information 3
Genes (14): DCTN3 DIP2A ITGB8 MPZL1 ODC1 PEX1 PRDX4 SLC25A44 SMAD3 STRAP TENT4A UBE2L3 VCF1 VEZF1

Column: 41598_2023_30892_MOESM3_ESM.xlsx-GSE5281-Unnamed_1009
Caption: infection (Fig. 1a and Supplementary 1). Pathway Analysis of upregulated genes showed AGE-RAGE and p5**3**  Supplementary Information 3
Genes (14): ACP1 AP2M1 CHST12 CSTF2T GTF2H5 MASTL NOC4L NQO1 RAD23A RPL37A RTTN SMURF2 TXNDC17 UMPS

Column: 41598_2023_30892_MOESM3_ESM.xlsx-GSE5281-Unnamed_1010
Caption: infection (Fig. 1a and Supplementary 1). Pathway Analysis of upregulated genes showed AGE-RAGE and p5**3**  Supplementary Information 3
Genes (14): ANAPC7 ATP6V0C EARS2 EIF4E2 EXOSC10 GPCPD1 LAMTOR2 LRRC75A PARL PRDX1 RAD23B SMIM14 TRIP10 UXT

Column: 41598_2023_30892_MOESM3_ESM.xlsx-GSE5281-Unnamed_1011
Caption: infection (Fig. 1a and Supplementary 1). Pathway Analysis of upregulated genes showed AGE-RAGE and p5**3**  Supplementary Information 3
Genes (14): CHORDC1 CLSTN1 DAGLB DDX50 EIF5B ERLEC1 HAX1 PNPO PRPF31 PTCH1 SLC20A2 TSPYL2 VPS33A ZSWIM7

Column: 41598_2023_30892_MOESM3_ESM.xlsx-GSE5281-Unnamed_1012
Caption: infection (Fig. 1a and Supplementary 1). Pathway Analysis of upregulated genes showed AGE-RAGE and p5**3**  Supplementary Information 3
Genes (13): ACOT8 BDP1 BZW2 CRBN FAM53B MMUT RPS10-NUDT3 SMIM13 SOS2 SSR1 TAF1C TBCC UBALD1

Column: 41598_2023_30892_MOESM3_ESM.xlsx-GSE5281-Unnamed_1013
Caption: infection (Fig. 1a and Supplementary 1). Pathway Analysis of upregulated genes showed AGE-RAGE and p5**3**  Supplementary Information 3
Genes (13): ARHGAP26 BMS1 CENPE HBQ1 HDLBP MTRF1L PJA2 PRP4K SLC20A1 SMIM15 TSPYL1 TUBB3 ZNF721

Column: 41598_2023_30892_MOESM3_ESM.xlsx-GSE5281-Unnamed_1014
Caption: infection (Fig. 1a and Supplementary 1). Pathway Analysis of upregulated genes showed AGE-RAGE and p5**3**  Supplementary Information 3
Genes (14): ACTR5 CCNA2 FTSJ1 KRABD5 LAGE3 NUCKS1 PIH1D1 SHOC2 SLC19A1 SLC25A11 SMAD5 TAF13 TMSB10 ZBED11

Column: 41598_2023_30892_MOESM3_ESM.xlsx-GSE5281-Unnamed_1015
Caption: infection (Fig. 1a and Supplementary 1). Pathway Analysis of upregulated genes showed AGE-RAGE and p5**3**  Supplementary Information 3
Genes (13): ACAD10 ARID4B COMMD10 DCPS GLCE HIRIP3 PNISR RBX1 SFPQ ST13 TAF10 TAOK1 TDRD3

Column: 41598_2023_30892_MOESM3_ESM.xlsx-GSE5281-Unnamed_1016
Caption: infection (Fig. 1a and Supplementary 1). Pathway Analysis of upregulated genes showed AGE-RAGE and p5**3**  Supplementary Information 3
Genes (14): ACVR2A CHCHD2 CREB1 FTSJ3 GTF2F1 MED8 NFKBIA NSMCE2 PNO1 SEC22C SMIM19 SNRPB2 TRIP11 TSR1

Column: 41598_2023_30892_MOESM3_ESM.xlsx-GSE5281-Unnamed_1017
Caption: infection (Fig. 1a and Supplementary 1). Pathway Analysis of upregulated genes showed AGE-RAGE and p5**3**  Supplementary Information 3
Genes (13): ANKHD1-EIF4EBP3 CENPN CHCHD3 CTDNEP1 DLG1 GORASP1 GTF3C1 IMP4 MRTO4 RBBP7 TMEM192 TRIP12 U2SURP

Column: 41598_2023_30892_MOESM3_ESM.xlsx-GSE5281-Unnamed_1018
Caption: infection (Fig. 1a and Supplementary 1). Pathway Analysis of upregulated genes showed AGE-RAGE and p5**3**  Supplementary Information 3
Genes (13): ATG4B CACNB1 CLCN6 CRLF3 FAU GTF3C2 MED7 MIF PRPS2 PRRC2C RBM14-RBM4 TMEM116 UGGT2

Column: 41598_2023_30892_MOESM3_ESM.xlsx-GSE5281-Unnamed_1019
Caption: infection (Fig. 1a and Supplementary 1). Pathway Analysis of upregulated genes showed AGE-RAGE and p5**3**  Supplementary Information 3
Genes (14): CACNB3 CDC7 CHCHD6 EBPL FRYL GTF3C3 NDUFS1 RNF24 SARNP SNAP47 SPATA33 THAP4 TOMM5 ZNF678

Column: 41598_2023_30892_MOESM3_ESM.xlsx-GSE5281-Unnamed_1020
Caption: infection (Fig. 1a and Supplementary 1). Pathway Analysis of upregulated genes showed AGE-RAGE and p5**3**  Supplementary Information 3
Genes (13): ANAPC5 ASB8 GNPAT GRSF1 NAB1 NDUFB7 PA2G4 POGZ PRR11 RBM23 STIM2 TOMM6 TPCN2

Column: 41598_2023_30892_MOESM3_ESM.xlsx-GSE5281-Unnamed_1021
Caption: infection (Fig. 1a and Supplementary 1). Pathway Analysis of upregulated genes showed AGE-RAGE and p5**3**  Supplementary Information 3
Genes (13): ABCD3 ASB6 CHCHD7 ERF GOLM2 NDUFB5 PRORP RAD50 RBM22 RNF122 SLC25A53 THAP6 ZNRF3
